Paper: PMC9894840
Gene lists read by software from the paper's tables and supplementary files (Rummagene). Names were converted to human gene symbols, whatever the organism studied; row order is not kept.

Column: 41467_2023_36269_MOESM3_ESM.xlsx-2600_peptides-GeneSymbol; 41467_2023_36269_MOESM8_ESM.xlsx-cell_2600-GeneSymbol
Caption: each category were collected using either GoDig or RTS analyses of the unfractionated sample (RTS**1**)  Dataset 1
Genes (923): PFN2, PSMD8, PHGDH, ADRM1, CAVIN1, PSMA1, DNMT1, CAPN2, RPL37A, RAB10, EIF5, UBE2V2, TRIM25, PRDX4, PRPSAP1, RPL27, CLIC4, VCP, RAP1B, RBMX, PRDX1, CSNK2A1, NSUN2, ASNS, ESD, ZYX, PSMB2, RPS25, SLC25A31, DES, PGAM1, PPID, RAB11B, FUBP1, CNN2, SMC1A, RPS3, PSMA2, RANBP1, PSMC3, HNRNPA3, NMT1, PFDN6, AHSA1, ECH1, SNRPD2, PCBP1, SERPINH1, GANAB, ENAH, H2AX, ESYT1, KARS1, LTA4H, YBX3, RPL12, HSPA4, PPP1CB, SRSF9, TARDBP, RBM39, ACIN1, RCN1, PABPC1, DYNC1I2, BCAT1, MT1G, COPB1, PPIF, PDHB, TGM2, RPL15, CAD, SOD1, EEF1A2, PSMD3, RFC4, AP1B1, TMOD3, COPA, LMNB1, AP1M1, ATP5F1B, RPL13A, PGK1, SNRPD3, COX4I1, HMGA1, MATR3, U2AF1, ATXN10, CAP1, NUP133, RHEB, ATP5PO, CAND1, IL18, PSMD4, SUPT16H, ATIC, RARS1, STRAP, HNRNPU, SUB1, MYH9, MYH10, UGP2, COX5A, ARHGDIA, SNRPC, RPL4, LRRC59, PABPC4, SF3A3, CCT2, MARCKS, FLNA, VBP1, PPP2R1A, PSAT1, FH, PTBP1, DHX9, IQGAP1, LASP1, APMAP, U2AF2, RPS6, RAB1B, HEXB, TLN2, HSPA1B, PTGES3, CHORDC1, TXN, RPL3, SNRNP200, EEF1A1, RPL38, KHDRBS1, WDR1, RTCB, PRMT5, ACAT1, GLRX3, COXFA4, PRKAR1A, ATP5F1A, PPIL1, RPL3L, COPZ1, SSR3, PPIB, GALE, RPS12, PSAP, PSMD14, NOL6, MTHFD1L, PDAP1, SND1, AHCY, S100A6, EIF4A2, TUBB, TCOF1, ATP1A1, RBMXL3, MYOF, XRCC5, ARPC3, CNTNAP4, PFKM, PPP2R2A, COPB2, ARCN1, DDX39A, PCNA, NAA15, ALDH18A1, NDUFV2, ABCD3, FN1, EHD1, DCPH1, SRSF7, VDAC3, RPS8, CDC37, RPS23, ACTN4, SLC25A12, BCL2L2, WDR11, SFN, EZR, TECR, SRRM2, HINT1, HSPA5, KPNB1, LYAR, TAGLN2, ANP32B, SRSF2, CNN3, DDX17, APEX1, YKT6, MDH1, ACTR3, RTRAF, RPSA, IDH2, PRPS2, PSMB3, PTMA, FKBP4, VARS1, EIF4G1, MKI67, YWHAQ, PSME1, DIAPH1, SYNCRIP, JPT1, ALDH1A3, USO1, DDX19B, GMPS, DNAJA2, DLST, USP9X, SLC25A6, S100A10, PEDS1-UBE2V1, PDCD5, DPYSL2, STT3A, KTN1, CSNK2B, CSDE1, OTUB1, USP14, BRD9, TUBB1, CDC5L, COX7A2, VDAC2, DBNL, RPL24, PLEC, UBE2K, PRMT1, DNAJA1, EIF2S2, ATP6V1A, NSFL1C, CFL2, TPM4, LAP3, PDCD6IP, CKAP4, DDX39B, EPCAM, FAU, RPS4Y1, EIF3L, MCM2, SPCS2, MYL6, ALDOA, THY1, RPL18A, HSD17B4, MT-ATP6, RPS18, DDOST, PKLR, ABCF1, ACADM, DBN1, ALCAM, RDX, ENO1, TCP1, ARF6, RPS15, ETF1, IPO5, DDX6, HPRT1, RCC2, SAE1, TAF15, HSP90AA1, DDX1, CACYBP, ANP32E, TUBB4B, MAT2A, MCM5, ANXA6, TPI1, PAICS, RNPEP, RPL31, CTTN, PALLD, RBBP7, HSPB1, RPL36, KPNA2, ACTN1, SHMT2, CALM2, BZW1, RANGAP1, RPS5, NAT10, PHB2, WARS1, EPB41L2, EEF1G, RPL26L1, FKBP3, TMA7, CAPZA1, PSMA5, PFKP, HSPE1, MVP, HCFC1, PRPH, TRIM23, AIMP1, NAP1L1, DCTPP1, LDHB, EIF1AY, RPS10-NUDT3, SPTAN1, ACTR2, HSPA8, PDIA3, EFHD2, RRS1, PSME3, UCHL1, TOMM5, PRDX2, RPL13, TRAP1, ITGB1, MDH2, EEF2, CAPZB, ABCE1, SF3B2, COMT, PSMB1, SAR1A, RAD23B, GART, P4HB, HMGB1, RPL11, PRDX5, EIF3B, VIM, GPI, HADHA, CLIC1, NASP, PYGB, TMPO, PAPOLA, PSMA8, GNAS, PSMD2, COPE, FBL, PDS5A, ATP5F1E, SMC2, RPLP2, RALY, TFG, EIF6, NARS1, LARS1, PRPF19, ACOT7, MARCKSL1, CCT6A, RPL17-C18orf32, TPP2, DHX15, BANF1, ACTG1, TUFM, RRP15, CD81, EIF4B, NOLC1, SLC25A5, SRSF1, CHCHD3, SLC7A5, MYH11, SYPL1, NUMA1, HNRNPC, ANXA7, RRP1B, HSD17B12, FKBP1A, USP7, EEF1B2, KPNA4, AK2, PSMD6, SMC4, PRMT8, CALU, EIF2A, SBDS, ITGA3, RSL1D1, S100A16, RUVBL1, CD44, RBM3, NEK11, DDX21, PRKDC, CROCC, DLD, HNRNPA0, SNRPA, BLMH, OAT, MYL12A, PPA1, CORO1C, RPS26, SET, SART1, PRPF8, UBE2L3, MAGEA4, RPS28, RPL23A, HP1BP3, NFATC2IP, FMC1, PDIA4, RPS11, NPC2, ACLY, TLN1, FDPS, GNB4, TPM1, EIF4G2, CEP290, CNP, NACA, TOP1, PSMB5, TXNDC17, UGDH, MAP4, LMAN2, RBM26, EIF5A, TOP2A, TIPRL, HNRNPF, HSPD1, RPS9, ATP5F1C, ATL3, SLC25A4, MCM3, ERP29, CYCS, PSMB7, RPL6, YWHAE, HSP90AB1, RBBP4, ERP44, STAT1, IMPDH2, VCL, RPL10A, RPL39, RPL7A, CD151, TUBB2B, HNRNPH3, USP39, RPS20, MAGOHB, TNPO1, PSMA3, LRPPRC, RPS2, MRPL44, SRSF3, C1QBP, ELAVL1, PPP1CA, EMD, STMN1, CSTB, STMN2, PNP, STOML2, TBCB, RPS27A, GOT1, MYH14, RPA3, YWHAZ, TPM3, ILF2, TUBA8, TICAM2, UBE2N, ACAD9, SF3B3, TUBB6, PSMD11, ILF3, EIF4A3, PLS3, ADSL, NIFK, CD9, RUVBL2, CCT8, PSMA4, BCAP31, GPX1, UFD1, TRIM28, CUL4B, VPS35, KRR1, RPL28, PFDN5, FUS, FLNC, BOLA2, RPL18, RAB3C, ARL3, TXNDC5, NEFH, CAV1, TFAM, GPS1, STIP1, HNRNPK, TFRC, RPS3A, GSTO1, NUCLEOLIN, DNAJC7, NUDT5, SMS, ARF4, ANXA1, HNRNPD, CCT5, LDHA, NAMPT, SNRPB, NUDT21, MZT2B, RPS14, DUT, UBA1, PRDX6, RPL14, ATP5IF1, H3-3B, DYNC1LI1, EFTUD2, SNRPE, RAB8A, HYOU1, MRPS15, GLRX, AHNAK, ATP2B1, ITPRID2, RPL29, SRI, PRPS1, SOD2, SH3BGRL3, TPR, MAP1B, SSBP1, ETFA, RPS13, CCT3, ACTN3, FLNB, SCRN1, SF3B1, ATP5PD, SETSIP, CKB, HSPA9, RPL22L1, CCDC124, HNRNPA2B1, CYB5R3, SRSF5, TPT1, NQO1, GDI1, TXNRD1, HNRNPH1, MTHFD1, BSG, DDX10, CS, ANXA5, PHPT1, HDAC1, RPN2, TBCA, SRP14, EIF3C, HK1, TMED2, ATP1A3, NUDC, PSMC4, PRDX3, EEF1D, H2BC15, GAPDH, EIF2S1, CFL1, DNAJA3, MIF, ADAR, MAPRE1, ACTR1A, PHF6, RPL8, CBX3, CBX1, ANXA2, ARPC5, RPA1, MRPS22, PSMD7, PGD, SSB, PA2G4, RPL35A, RPL19, RPL23, RPL36A, RPL37, PPIA, S100A4, PSMA6, THRAP3, PDLIM7, SFXN1, RPL27A, EIF3D, GLO1, H3-4, VDAC1, RPS4X, EIF3E, CASC3, AP2A1, GTF2I, KHSRP, EIF4G3, RPS21, SKP1, IPO7, XRCC6, GLOD4, NUP62, UQCRC1, CPSF7, CTNNB1, EIF3K, PDIA6, SSRP1, PDHA1, EIF4A1, IARS1, NOP56, UBQLN2, EIF3M, PKM, SEC23IP, ATXN2L, PDLIM5, CLTC, HDGF, SNRPB2, CAST, ACTA1, VPS29, DEK, YARS1, VPS26A, SGTA, UBA6, CALR, HSPA6, FASN, GRB2, PSMC2, AARS1, RBM8A, ANP32A, CRMP1, CHD3, GGH, IFT25, TARS3, AHCYL2, SPTBN1, NAXE, EIF3F, SRP9, PLIN3, RPL5, RAB6B, HARS1, H1-4, HSP90B1, TAGLN, GSTP1, SEC22B, H4C1, PGRMC2, CTNND1, PARP1, NUCKS1, MAGEB2, ST13, DNAJB1, POTEF, MSN, SERBP1, ACP1, EEF1E1, AKAP12, G6PD, DYNLL1, COX6B1, ILKAP, UBC, UBE2D3, RPS19, MLEC, LGALS1, SCFD1, RPS24, PSMA7, S100A13, MACROH2A1, UBA2, GOT2, DYNC1H1, H1-0, SAR1B, GET3, PFN1, IARS2, BTF3L4, GSPT1, FBLL1, DAP, COPS3, DDB1, GNS, SPAG9, LRPAP1, CAPRIN1, COTL1, TUBA1C, DDX3X, RPS27, RPL34, ATP2A2, RPLP0, GDI2, RPS16, RCC1, BCCIP, CDK1, MYO1C, PCBP3, SLC25A3, CANX, SPR, TARS1, YBX1, RPL7, EIF3A, HNRNPA1, CCT4, PGM2, YWHAB, TPM2, EIF3I, SFPQ, DSTN, H1-5, RBMXL2, DDX5, SAP18, MAP1A, SF3A1, LMNB2, CSE1L, EPPK1, EIF3CL, PRKCSH, PSMD1, PPP6C, XPO1, RPL32, PSMC1, RRM1, EWSR1, FABP5, RRM2, TTC1, H1-3, NPM1, LMNA, RPL10, ALYREF, TALDO1, BUB1, IMPDH1, ABCF2, PSMC6, PPFIBP1, TRA2B, ECHS1, MRTO4, DDX18, NME1-NME2, PSMD13, RPN1, TXLNA, RPS15A, CDC42, RPL9, HSPH1, REEP5, YWHAG, GRSF1, HMGB2, RACK1, HSPE1-MOB4, H1-2, RAB7A, AP2B1, PEBP1, BCLAF1, RAN, PSMD12, RNH1, POTEE, SLC3A2, TMED10, HNRNPR, HDAC2, RRBP1, ALDH9A1, WDR12, ATP5MC2, NPLOC4, G3BP1, ADH5, RPL35, DKC1, YWHAH, ERGIC3, HUWE1, HMGN2, PARVA, CCT7, TKT, PMVK, HNRNPAB, EPRS1, ARPC2, TUBA1B, DARS1, HNRNPM, NONO, MCM4, SRSF4, RPL30, FSCN1, UQCRC2, STT3B, HNRNPL, PCBP2, CTPS1, CYB5B, NOP2

Column: 41467_2023_36269_MOESM3_ESM.xlsx-4_targeted_categories-GeneSymbol; 41467_2023_36269_MOESM11_ESM.xlsx-Fig_2f-GeneSymbol
Caption: each category were collected using either GoDig or RTS analyses of the unfractionated sample (RTS**1**)  Dataset 1
Genes (268): HERC1, ANAPC2, RRM2, ENDOG, SYVN1, PML, UBE2N, CHP1, BUB1B, UBE2I, SERPINB5, TRIP12, CUL2, BIRC6, SKP2, PTK2, CDK2, PRKAR1A, AURKB, PPP3CB, NEDD4, MGRN1, RIPK1, CUL4B, CHUK, CDC27, MAP3K1, PRKACB, PPIL2, RRM2B, HSPB8, GSK3B, ACVR1, GTSE1, DFFB, PRKACA, EGFR, PIK3R2, PASK, TRIM32, UBE2O, MYLK, PIAS2, MAPK7, BRD2, PRKD2, ATR, COQ8A, TBK1, ANAPC4, UBE2L3, IKBKG, UBE2H, UBE2R2, SESN3, ENDOD1, HERC4, CDK6, CUL3, UBA3, TRIM33, UBE2Z, PAK2, DDR2, PRKAR2A, CASK, CDKN2A, PRPF19, CUL1, PIAS1, STK39, PXK, STK3, TLK2, DDB2, TAOK3, CYCS, STK26, CLK1, FBXO2, KEAP1, LATS1, UBE3C, RCHY1, CHEK2, MAP3K7, UBE2C, BIRC2, CDK4, FBXW8, EIF2AK2, UBE2J1, PPM1D, FER, AKT1, CBLB, RPS6KA4, TRAF6, ARAF, SFN, PIK3CD, PRKAR1B, STUB1, TSC2, PRKCD, APAF1, TRIM24, ITCH, AXL, MAPK9, UBE2J2, PPP3CC, JAK1, UBE4A, CDC23, PIAS4, CASP6, CSNK2A2, PRKDC, DFFA, LYN, UBE3B, TAOK2, UBA1, CCNE2, UBE2G2, PDPK1, VHL, KLHL13, UBA2, BID, AAK1, BUB1, CDK9, FAS, SMG1, SRPK2, WWP2, CDK5, TRAF2, EPHA2, COP1, MLKL, CASP8, UBR5, CDK7, PAK4, UBE2Q1, SERPINE1, PRKAA2, BAX, CDC16, TP73, ELOB, ANAPC5, PDK3, TNFRSF10A, MARK2, CDC34, SLK, FBXO4, AIFM1, SESN2, PDK2, CCND2, MAP4K4, PRKAR2B, TTK, AKT3, ROCK2, IKBKB, NFKB1, SRC, UBE2M, EIF2AK1, PIK3R3, PIK3CB, PRP4K, CHEK1, BRD3, MET, CCNB1, CUL7, MID1, EIF2AK4, ANAPC7, UBA7, GAK, CASP7, DDB1, SCYL1, SRPK1, IRAK4, TNFRSF10B, THBS1, UBE2F, BCR, NEDD4L, XIAP, AKT2, RELA, GSK3A, CAPN2, TRADD, LIMK1, SMURF2, UBE2G1, HERC2, FADD, CDK8, DYRK1A, BCL2L1, CAPN1, PIK3R4, CSK, STEAP3, HUWE1, EXOG, MINK1, MAP2K7, EEF2K, UBE2E3, KLHL9, UBE2K, UBA6, TRRAP, PIK3R1, STK33, CDC42BPB, WWP1, PKN3, CCNE1, CUL5, CASP3, EI24, TRIM37, CCNB2, CBL, CCND1, SMURF1, MYD88, NRBP1, MAPK1, ANAPC10, PTEN, FZR1, PIK3CA, CDKN1A, PTK7, PPP3R1, CDC20, PPP3CA, PBK, CAMK2D, PLK1, BRCA1, ABL2, SKP1, UBE4B, CUL4A, UBE2S, SAE1, TP53, IRAK1, ANAPC1, UBE3A, TP53I3, CDK1

Column: 41467_2023_36269_MOESM3_ESM.xlsx-254_protein_kinases-GeneSymbol
Caption: each category were collected using either GoDig or RTS analyses of the unfractionated sample (RTS**1**)  Dataset 1
Genes (243): IRAK1, PRKACA, MKNK2, FLT4, MAP3K4, MAPK7, TRIB1, MAP2K4, CSNK2A1, MAP2K7, CHEK1, MAP2K2, STK4, DDR2, WNK1, BMP2K, AXL, IRAK4, CDK5, TNIK, PDK2, IGF1R, CAMK1, MAPK3, KSR2, GSK3B, MAPKAPK2, DDR1, PRP4K, EPHA2, BCR, STK38, CDK4, STK25, TBK1, NEK2, BRAF, SGK3, TLK2, GRK6, MARK2, BRD3, ABL1, PBK, VRK2, MKNK1, PRAG1, BMPR1A, MAP4K2, MAP2K1, STK10, PRKCZ, RPS6KB2, EPHB3, PTK7, CAMK2D, PTK2, PDPK1, PRKG1, PRKCA, MELK, JAK1, RIOK1, ROR2, MAP3K1, CDK8, RIPK4, TRIM28, YES1, POMK, MARK1, NRBP2, SMG1, MAPK4, EPHB4, PRKAA2, CSK, GAK, ILK, RIPK2, MAP3K7, AAK1, EPHA7, MAP2K6, COQ8A, AKT2, BRSK2, SRPK1, AURKB, RPS6KA1, STK39, NEK7, PDK1, STK24, CDK9, PRKD2, PKN3, RIOK2, CSNK1D, MAPK1, WEE1, PAK1, EPHB2, DAPK3, PKN2, MAP3K6, ULK3, CAMKK2, CSNK2A2, CASK, LIMK2, CHEK2, VRK1, TTK, BUB1B, TRPM7, EGFR, PRKD3, RPS6KA4, MAP4K3, AKT3, RIPK1, RAF1, TRIM33, FER, MAP2K3, STK17B, GSK3A, TRIO, CAMK1D, ERN1, LIMK1, NEK3, INSR, SLK, SCYL1, PASK, BCKDK, CAMK4, PRKCE, PIK3R4, RIOK3, PDK3, CSNK1A1, CDK6, CAMK2G, MINK1, TAOK2, AURKA, CDC42BPA, MAPK6, MLKL, RPS6KA5, RPS6KA6, PRKD1, NRBP1, TAF1, CSNK1E, MAPK8, NEK4, PHKG2, HSPB8, TRRAP, LYN, BRD2, PAK2, PRKDC, ROR1, NEK9, CLK3, EIF2AK4, CDK7, ARAF, MET, MAP4K5, PDGFRB, MAPK9, BRD4, MAPK14, TAOK3, PRKCD, OXSR1, NEK1, MARK3, CHUK, BUB1, EIF2AK2, STK3, SIK2, TYK2, PXK, CDC42BPB, AKT1, TP53RK, ROCK2, ABL2, MAST4, PLK1, CLK2, TLK1, ATR, SRPK2, PAK4, SNRK, RNASEL, CDC7, CAMKK1, RPS6KB1, TAOK1, PRKAA1, SCYL2, NEK11, LMTK2, ERBB2, WNK2, MAP4K4, ACVR1, EIF2AK1, STK38L, TRIM24, PKMYT1, IKBKB, CLK1, MYLK, PRKCI, EEF2K, PKN1, MAPK12, KSR1, NEK6, CSNK1G1, CIT, MAP2K5, EPHA5, RPS6KA3, DYRK1A, STK26, PRKCG, CDK2, MAPKAPK3, MAPK13, SRC, SCYL3

Column: 41467_2023_36269_MOESM11_ESM.xlsx-Fig_2g-gene
Genes (12): IRAK1, TNFRSF10A, UBE2C, RRM2B, MLKL, EEF2K, MID1, SERPINE1, STK39, DFFA, AIFM1, TP53I3

Column: 41467_2023_36269_MOESM11_ESM.xlsx-Fig_3d-gene
Genes (242): TAF1, RIPK4, PDK1, AURKA, PDPK1, YES1, AKT2, NEK7, SCYL2, WEE1, LYN, ROCK2, MINK1, TAOK3, CDC7, PRKD3, MAP3K1, PKN1, PTK7, WNK2, TYK2, PRKD1, BCR, MAP4K3, LMTK2, SRPK1, MAPK6, MAPK9, BRSK2, RPS6KA3, CDK4, RIOK2, STK17B, TLK1, PXK, CHEK1, PRKDC, BCKDK, PLK1, MAP2K4, CSNK1G1, PRKAA2, TTK, RIOK1, ULK3, BRD4, NEK11, TNIK, CSK, EPHA5, SRC, PRKCD, TRRAP, MAP2K6, ERN1, MLKL, EIF2AK2, MAP3K4, VRK2, MAPK3, AKT1, EEF2K, MAP3K6, TRIM28, COQ8A, BRD3, ROR2, STK38L, CDC42BPB, ERBB2, PASK, PBK, PRKACA, AKT3, PAK4, STK26, SCYL3, TBK1, PRKCG, CDK9, ABL2, MAPK13, NRBP1, BRAF, SGK3, CDK6, PRKCI, POMK, EIF2AK4, WNK1, TP53RK, EPHB4, NRBP2, CHEK2, STK25, MAPK4, GRK6, CLK3, RPS6KB1, CSNK2A1, RPS6KA4, NEK2, VRK1, MAP4K2, RIOK3, PRP4K, MAPK14, MAP4K5, BMPR1A, RNASEL, MARK1, RIPK2, MAP3K7, CAMK2D, CSNK1E, RPS6KA5, ATR, STK4, NEK9, MAP2K2, PHKG2, SNRK, MELK, RPS6KA6, EPHA7, MAP2K5, MAPKAPK2, PKN3, AXL, NEK1, MAP4K4, PRKG1, MAP2K7, STK39, PAK2, RIPK1, STK3, NEK4, CDK7, EPHB3, PRKCA, PRKCZ, KSR2, CLK1, MAPK1, IRAK1, SLK, TAOK1, CAMKK2, TAOK2, ACVR1, CAMK4, CLK2, STK38, BUB1B, SRPK2, EGFR, INSR, PIK3R4, STK24, SMG1, CAMKK1, TRIM33, MAP2K3, BMP2K, TRPM7, EPHA2, PDK2, PAK1, CDC42BPA, ROR1, TRIO, CSNK1D, AURKB, CDK5, IKBKB, CHUK, DYRK1A, IGF1R, CSNK2A2, PRKAA1, DDR1, PKN2, RPS6KB2, RPS6KA1, IRAK4, PRKD2, DAPK3, MAP2K1, GSK3A, BUB1, TLK2, PRKCE, MAST4, LIMK2, LIMK1, FLT4, MARK3, RAF1, CIT, ILK, PTK2, MKNK2, MAPKAPK3, JAK1, KSR1, BRD2, EPHB2, NEK3, NEK6, HSPB8, TRIM24, AAK1, CSNK1A1, SCYL1, MET, CAMK2G, MKNK1, PKMYT1, SIK2, MAPK8, PDK3, MAPK7, MAPK12, GAK, TRIB1, MYLK, ABL1, CDK2, ARAF, DDR2, OXSR1, STK10, PRAG1, FER, CASK, MARK2, PDGFRB, GSK3B, CDK8, CAMK1D, CAMK1

Column: 41467_2023_36269_MOESM8_ESM.xlsx-cell_kinase_100-GeneSymbol
Caption: generated tryptic peptides from biological quadruplicates of four human cell lines—RPE1, U2OS, HEK293T and HCT11**6**  Dataset 6
Genes (100): MAP4K4, DDR2, LYN, PRKDC, SRPK1, MARK2, MET, BRD2, CDK9, DYRK1A, JAK1, BCR, SMG1, ARAF, COQ8A, PLK1, PTK7, GSK3B, SLK, PBK, PAK2, LIMK1, PDPK1, PIK3R4, CLK1, TRIM24, CSNK2A2, STK3, MYLK, MINK1, TBK1, CASK, STK39, CDC42BPB, AKT3, CHUK, ACVR1, CAMK2D, STK33, ATR, MAPK9, ATM, PRP4K, CDK5, EEF2K, CSK, TRRAP, PASK, RPS6KA4, GSK3A, MAP3K7, LATS1, HSPB8, CDK8, BRD3, EIF2AK2, MLKL, MAP2K7, PRKAA2, CDK6, SRPK2, BUB1, EIF2AK1, ROCK1, TLK2, PKN3, TAOK2, TTK, IKBKB, PRKCD, NRBP1, CDK4, PRKD2, ROCK2, CDK2, FER, BUB1B, SRC, AURKB, PDK3, PRKACB, CDK7, PDK2, TRIM33, ABL2, AXL, MAPK7, MAPK1, AKT1, GAK, AAK1, EGFR, EIF2AK4, TAOK3, PTK2, PXK, PAK4, STK26, EPHA2, SCYL1

Column: 41467_2023_36269_MOESM8_ESM.xlsx-cell_proteolysis_100-GeneSymbol
Caption: generated tryptic peptides from biological quadruplicates of four human cell lines—RPE1, U2OS, HEK293T and HCT11**6**  Dataset 6
Genes (100): UBE3B, STUB1, CDC34, ITCH, TRIM37, UBE3C, UBA2, UBOX5, WWP1, WWP2, CUL7, CBL, CUL2, UBE2M, TRIP12, BTRC, ANAPC2, HERC2, UBE2S, UBE2G1, KLHL13, UBE2K, MGRN1, CDC27, FBXW8, UBR5, SYVN1, UBE4B, HUWE1, PIAS4, UBE2F, UBE3A, UBE2O, CDC20, MID1, DDB1, COP1, UBE2J2, UBE2E3, FBXW11, KLHL9, CUL4B, UBA3, UBE2C, CDC23, UBE2I, ELOC, TRAF6, SKP2, SKP1, BIRC2, UBE4A, UBE2N, FBXO4, UBE2R2, FZR1, BRCA1, SAE1, PPIL2, CBLB, ANAPC7, PIAS2, NEDD4L, CUL4A, CUL1, ELOB, DDB2, HERC1, ANAPC1, TRIM32, HERC4, KEAP1, PML, VHL, UBE2G2, UBE2J1, ANAPC4, UBA6, BIRC6, NEDD4, UBE2Z, SMURF1, UBA1, FANCL, CUL5, UBE2Q1, UBE2L3, CUL3, XIAP, MAP3K1, CDC16, ANAPC5, PRPF19, UBA7, PIAS1, SMURF2, PIAS3, ANAPC10, UBE2H, FBXO2

Column: 41467_2023_36269_MOESM8_ESM.xlsx-cell_apoptosis_59-GeneSymbol
Caption: generated tryptic peptides from biological quadruplicates of four human cell lines—RPE1, U2OS, HEK293T and HCT11**6**  Dataset 6
Genes (59): PRKAR1A, DFFA, ENDOG, AKT1, CYCS, XIAP, PIK3R2, IRAK1, PIK3CB, TP53, CASP8, NFKB1, PIK3R3, CAPN1, BID, IKBKG, FAS, CHP1, CASP9, PRKAR2A, PPP3CC, PPP3CB, TNFRSF10B, BAX, BAD, PIK3R1, TNFRSF10A, CHUK, DFFB, PRKAR1B, EXOG, AKT2, PRKAR2B, BCL2L1, CASP3, PRKACB, RIPK1, IRAK4, IKBKB, AKT3, BIRC2, TNFRSF1A, CAPN2, FADD, ENDOD1, AIFM1, PRKACA, PIK3CD, CASP6, PPP3CA, APAF1, PPP3R1, TRAF2, CASP7, RELA, PIK3CA, MYD88, ATM, TRADD

Column: 41467_2023_36269_MOESM8_ESM.xlsx-p53_47-GeneSymbol
Caption: generated tryptic peptides from biological quadruplicates of four human cell lines—RPE1, U2OS, HEK293T and HCT11**6**  Dataset 6
Genes (47): CCNB1, CASP9, SFN, SIAH1, CDK4, CDKN1A, STEAP3, CCND2, CDKN2A, BID, SESN3, RRM2B, PTEN, CCNE1, TSC2, TP53, SESN1, CYCS, CDK2, CASP3, DDB2, CCND1, SERPINE1, CASP8, CDK1, APAF1, THBS1, TP73, ATM, CHEK1, ATR, CCNE2, RRM2, BAX, SESN2, TP53I3, CCNB2, TNFRSF10B, EI24, FAS, SERPINB5, GTSE1, COP1, CDK6, RCHY1, PPM1D, CHEK2

Column: 41467_2023_36269_MOESM8_ESM.xlsx-cell_kinase_254-GeneSymbol
Caption: generated tryptic peptides from biological quadruplicates of four human cell lines—RPE1, U2OS, HEK293T and HCT11**6**  Dataset 6
Genes (254): MELK, JAK1, NRBP2, RIOK2, STK33, BMPR1A, BCKDK, PDK1, VRK2, SCYL3, MKNK2, MLKL, MAPK1, PRKCG, RPS6KA5, MAP3K1, CLK3, MAP2K5, CSK, PASK, CDK9, TNK2, EIF2AK1, NEK1, EPHA5, MAPK14, EEF2K, CAMK1, MAPK13, PBK, DAPK3, PRKDC, ABL2, TNIK, GSK3B, CDK5, CLK2, EIF2AK4, CHEK1, STK38L, PDK2, BMP2K, PHKG2, CAMK2D, STK35, PIK3R4, BRSK2, MAP2K6, RPS6KA4, STK3, ACVR1B, MAPK12, TBK1, PRAG1, MAP4K4, MAP3K4, CAMK1D, IKBKB, TYK2, KSR1, CILK1, FLT4, PRP4K, LYN, AKT3, STK10, PRKG1, NEK4, PKN3, MARK2, IRAK1, LIMK1, NEK9, SCYL1, CIT, TLK2, EGFR, MARK1, CHUK, MAP4K3, TAOK1, SLK, CDC42BPB, WNK2, MAP4K2, OXSR1, ABL1, ROR1, ROS1, ILK, IRAK4, MAPK3, TBCK, MAPK8, BRD3, MAP3K6, PAK4, LMTK2, CDK2, ACVR1, SNRK, TP53RK, MAP3K7, PRKCE, ERN1, NEK11, STK39, TAOK2, TRIM24, NEK2, NEK6, MET, MAP2K7, PRKCZ, CAMK2G, YES1, SMG1, PKMYT1, AKT2, SIK2, BUB1, RIPK4, CSNK1A1, EPHA7, BUB1B, PRKACA, CDK6, PAK2, PKN1, STK4, BRD2, GAK, PRKCA, MAPK9, LIMK2, SCYL2, MAST4, CLK1, IGF1R, CDC7, FER, MKNK1, STK17A, RPS6KA1, ERBB2, MAP2K4, AAK1, WEE1, PRKAA1, CSNK2A2, PAK1, PLK1, PTK2, NRBP1, PDPK1, MYLK, BRD4, ROR2, RPS6KA3, STK25, EPHB3, STK24, EPHA2, ARAF, CDC42BPA, KSR2, RPS6KB1, ATR, SGK3, PTK7, SRC, PRKD1, PRKCI, MAPKAPK5, MAPK6, RNASEL, AURKB, RIPK1, STK17B, MAP2K3, EPHB4, TAF1, CAMKK1, NEK3, DDR2, DDR1, PXK, HSPB8, CAMKK2, AXL, MAP4K5, CSNK1E, FYN, STK26, TLK1, CHEK2, NEK7, BCR, EPHB2, TTK, MAP2K1, PRKD2, CSNK2A1, ULK3, TRPM7, PKN2, GRK6, MARK3, CSNK1G1, TRIB1, MAPK7, STK38, TAOK3, WNK1, MAPKAPK2, RPS6KA6, RAF1, AKT1, TRIM28, PRKD3, RIOK3, TRRAP, TRIM33, TRIO, PDK3, FGFR1, MAP2K2, SRPK2, AURKA, CDK4, ROCK2, SRPK1, PRKAA2, DYRK1A, BRAF, PDGFRB, POMK, CDK8, MAPKAPK3, GSK3A, PRKCD, RPS6KB2, VRK1, CSNK1D, CDK7, CASK, CAMK4, RIOK1, INSR, EIF2AK2, MINK1, COQ8A, MAPK4, RIPK2
